Paper: PMC8576092
Gene lists read by software from the paper's tables and supplementary files (Rummagene). Names were converted to human gene symbols, whatever the organism studied; row order is not kept.

Column: Table2.XLSX-Sheet1-Unnamed_1
Caption: Click here for additional data file
Genes (1303): A2M AANAT ABCB1 ABCB11 ABCB4 ABCC1 ABCD3 ABL1 ACAT1 ACE ACE2 ACKR2 ACLY ACP3 ACTA1 ACTA2 ACTB ACTN4 ADAM10 ADAM17 ADAMTS1 ADAR ADD3 ADIPOQ ADIPOR1 ADIPOR2 ADM ADM2 ADORA2A ADRA1A AEBP1 AFP AGAP2 AGER AGL AGO2 AGRP AGT AGTR1 AGTR2 AHR AHSA1 AIMP2 AIRE AKAP12 AKR1A1 AKR1B10 AKT1 AKT2 ALAD ALB ALDH2 ALDH7A1 ALLC ALOX5 ALPP ANGPT1 ANGPT2 ANGPTL2 ANKS6 ANPEP ANXA2 ANXA5 ANXA6 AOC3 AP1S1 APCS APEX1 APLN APLNR APOA4 APOB APOE APOM APPL1 APRT AQP1 AQP2 AQP4 AR AREG ARG1 ARHGEF1 ARHGEF2 ARHGEF7 ARL6 ARMH1 ARNT ARRB1 ARRB2 ARTN ASCC1 ASCL1 ASH1L ASL ASRGL1 ATF2 ATG14 ATG2A ATG5 ATIC ATM ATN1 ATP5F1B ATP7B ATRNL1 AZGP1 B2M BAK1 BAMBI BAX BBIP1 BBS1 BBS10 BBS12 BBS2 BBS4 BBS5 BBS7 BBS9 BCHE BCL2 BCL2A1 BCL3 BDNF BECN1 BEST1 BGN BID BMI1 BMP1 BMP2 BMP6 BMP7 BMPER BRD1 BRD4 BRSK1 BRSK2 BSG C1QA C1QB C1QTNF6 C1QTNF7 C1R C3 C5 C5AR1 C5AR2 CABIN1 CALB1 CALCA CALM2 CALR CAP1 CAPG CAPN2 CARD10 CARD9 CASP1 CASP3 CASP8 CASR CAT CAV1 CBLIF CBLL2 CBR1 CBS CC2D2A CCDC28B CCDC88A CCL2 CCL20 CCL27 CCL3 CCL4 CCL4L1 CCL4L2 CCL5 CCN1 CCN2 CCN3 CCN4 CCN6 CCND2 CCNE1 CCR1 CCR5 CD14 CD151 CD163 CD226 CD248 CD274 CD34 CD36 CD38 CD40 CD44 CD46 CD5L CD68 CD74 CD81 CD9 CDAN1 CDC50A CDH1 CDH11 CDH9 CDK4 CDK5 CDKN1A CEBPB CELF1 CEP290 CFAP418 CFTR CGA CHDH CHI3L1 CHIT1 CHRM3 CIDEC CISH CLCN5 CLEC7A CLTC CLU CMAS CNBP CNR1 CNR2 COL11A2 COL18A1 COL1A1 COL1A2 COL3A1 COL4A1 COL4A3 COL5A2 COMMD1 COMMD3-BMI1 COMP CORIN COX8A CP CPT2 CREB1 CREB3L4 CREBBP CRK CRMP1 CRNKL1 CRP CRYGC CSF1 CSF3 CSK CSNK2A2 CST3 CTF1 CTH CTHRC1 CTNNB1 CTSB CTSL CTSS CUL3 CX3CR1 CXCL10 CXCL11 CXCL12 CXCL16 CXCL2 CXCL6 CXCL8 CXCL9 CXCR3 CXCR4 CXCR6 CYBA CYBB CYGB CYP1A2 CYP26A1 CYP27A1 CYP2D6 CYP2E1 CYP2R1 CYP3A4 CYP3A5 CYS1 DAPK2 DCDC2 DCN DCTN4 DCTN6 DDAH1 DDIT3 DDOST DDR1 DECR1 DENR DES DHCR7 DKK1 DKK2 DKK3 DLAT DLL4 DLX3 DLX5 DMD DNAH8 DNASE2 DNER DNM1L DNM2 DNMT1 DNMT3A DOT1L DPP4 DPP9 DUSP1 DUSP4 DUSP5 DUSP9 E2F1 EBNA1BP2 ECE1 ECM1 EDA EDN1 EDNRA EDNRB EFS EGF EGFR EGLN1 EGLN2 EGR1 EHMT1 EIF3A EIF3B EIF4E EIF4EBP1 ELANE ELAVL1 ELAVL2 ELK3 ELN ELP2 ENG ENPP2 ENTPD1 ENTPD2 EPAS1 EPCAM EPHB2 EPO EPX ERBB2 ERBB4 ERN1 ERO1A ESR1 ETV5 ETV6 EXTL3 EZH1 EZH2 EZR F10 F13A1 F2 F2R F2RL1 F3 F5 FABP1 FABP2 FADD FADS1 FAH FAM168B FAN1 FAS FAT1 FBL FBLN5 FBN1 FBRS FBXO31 FDPS FERMT2 FES FETUB FFAR1 FGF10 FGF19 FGF2 FGF21 FGF23 FGF4 FGF5 FGF7 FGFR1 FGFR2 FLT1 FLT4 FMOD FN1 FNDC5 FOXA2 FOXA3 FOXC1 FOXD1 FOXF1 FOXM1 FOXO1 FOXO3 FOXP3 FSTL1 FUT1 FUT8 FZD7 GABPA GADD45G GAS6 GATM GBA1 GC GCG GCKR GDE1 GDF11 GDF15 GDF2 GDNF GFAP GFER GGT1 GGTLC1 GGTLC3 GJA1 GJB1 GLB1 GLI1 GLI2 GLI3 GLIPR2 GLIS2 GLIS3 GLO1 GLP1R GNAQ GNE GNMT GNPAT GOLM1 GPBAR1 GPC3 GPD1 GPR35 GPR84 GPT GPX1 GRAP2 GRB2 GRN GSK3B GSPT2 GSR GSTA3 GSTK1 GSTT1 GTF2H1 GZMB H2AZ1 HABP2 HACD1 HAMP HAS2 HAVCR1 HAVCR2 HBB HBE1 HBEGF HCK HDAC1 HDAC11 HDAC2 HDAC4 HDAC9 HDC HDGF HES1 HFE HGF HGFAC HIF1A HIF1AN HINT1 HIPK2 HK2 HLA-B HLA-C HLA-DRB1 HLA-G HLF HMGB1 HMGN1 HMOX1 HNF1A HNF4A HNRNPA1 HOXD13 HPD HPGDS HPN HPSE HPX HRC HSD11B2 HSD17B13 HSF1 HSP90AA1 HSPB3 HSPD1 HSPG2 HTN3 HTR2A HTR7 HTRA2 HYCC1 ICAM1 ICAM3 IDH1 IDO1 IFI27 IFNA1 IFNA13 IFNB1 IFNG IFNGR2 IFNL3 IFNL4 IFT122 IFT140 IFT172 IFT27 IGF1 IGF2 IGF2R IGFBP1 IGFBP2 IGFBP3 IGFBP7 IKBKE IKBKG IL10 IL11 IL12A IL12RB1 IL13 IL13RA1 IL13RA2 IL15 IL17A IL17F IL17RA IL17RC IL18 IL18BP IL1B IL1RN IL22 IL23A IL25 IL2RA IL31RA IL32 IL33 IL34 IL37 IL4 IL4R IL6 IL6ST IL7 IL7R IL9 ILK ING4 INHBA INPP5D INPP5E INSR INTU INVS IRF4 IRF5 IRS2 ISG20 ITGA1 ITGA11 ITGA2 ITGA5 ITGA9 ITGAM ITGAV ITGAX ITGBL1 ITIH4 ITPA JAG1 JAK1 JAK2 JAM2 JAM3 JCHAIN JUN JUNB JUND KAT2B KAT5 KCNH8 KCNN4 KDM3A KDR KEAP1 KHDRBS1 KIR2DL3 KITLG KL KLF15 KLF2 KLF4 KLF6 KLK3 KMT2D KRAS KRT18 KRT19 KRT7 KRT8 LALBA LAMC1 LAMC2 LANCL1 LBP LCN2 LDHA LDLR LECT2 LEF1 LEP LEPR LGALS1 LGALS3 LGALS3BP LGALS8 LGALS9 LGMN LHX2 LIF LIFR LIN28A LIN28B LIPA LNPEP LOC102724197 LOX LOXL1 LOXL2 LPA LPAR1 LRP2 LRPAP1 LRPPRC LTB4R LTBR LUM LY96 LZTFL1 MAD2L2 MAML1 MAOA MAP1S MAP2K4 MAP2K7 MAP3K5 MAP3K7 MAPK1 MAPK14 MAPK3 MAPK8 MARCHF6 MARK2 MAS1 MASP1 MAT2A MAT2B MATN2 MBL2 MBOAT7 MBTPS1 MC4R MCL1 MDM2 MDM4 MECP2 MED23 MEFV MEN1 MERTK MET MFAP1 MFGE8 MFHAS1 MFN2 MIA2 MICA MIF MKKS MKS1 MLKL MLXIPL MLYCD MMEL1 MMP1 MMP12 MMP13 MMP14 MMP2 MMP3 MMP7 MMP8 MMP9 MMRN1 MOB1A MOB4 MOK MPI MPO MPRIP MRTFA MSC MSH3 MSI1 MSLN MSMP MSN MST1 MST1R MSTN MT-CO2 MT1B MTA3 MTAP MTHFR MTOR MTTP MTX1 MUC1 MUL1 MUTYH MYC MYCN MYD88 MYDGF MYOC MYOCD MYSM1 NAAA NAT10 NCAM1 NCF1 NCF2 NDRG2 NEK8 NELL1 NFATC1 NFE2 NFE2L2 NFKB1 NGB NGF NGFR NHP2 NLRC5 NLRP3 NLRP6 NOLC1 NOP10 NOS3 NOTCH1 NOTCH2 NOTCH3 NOX1 NOX4 NOX5 NPAS2 NPC1 NPEPPS NPHP1 NPHP3 NPHS2 NPPA NPPC NPR1 NQO1 NR0B2 NR1D2 NR1H4 NR1I2 NR2C2 NR3C1 NR3C2 NR4A1 NR5A2 NRDC NREP NRK NRP1 NT5C1A NT5E NTRK1 NUCB1 NUDT11 NUP62 OAS1 OFD1 OGFRL1 OGT OPA1 OPN1LW OSCP1 OSM OTC P2RX4 P2RX7 P4HA2 PADI2 PAEP PAG1 PAQR3 PARN PARP1 PAX2 PCBP4 PCLAF PCOLCE PCSK1 PCSK7 PCSK9 PDCD6IP PDE4A PDE4B PDGFA PDGFC PDGFRA PDGFRB PDIA3 PDIK1L PDLIM3 PEMT PER2 PEX1 PF4 PGC PGF PHF14 PHKA2 PHKG2 PHPT1 PIK3CA PIK3CB PIK3CD PIK3CG PIN1 PINK1 PKD2 PKM PLA2G1B PLA2G4A PLA2G6 PLAG1 PLAT PLAU PLB1 PLD4 PLEKHO1 PLG PLIN1 PLIN2 PLOD2 PMM2 PNPLA3 PNPLA6 POLDIP2 POLG POLR3E POSTN POTEF POU2AF1 POU2F1 POU5F1 POU5F1B PPARA PPARG PPARGC1A PPID PPIF PPM1A PPM1G PPP1R12C PPP1R1A PPP1R2C PPP2CA PRDX1 PREP PRH1 PRH2 PRKAA1 PRKAA2 PRKAB1 PRKCA PRKN PRMT1 PROM1 PROS1 PRRX1 PRTN3 PSAT1 PSMC5 PSMD10 PSMD7 PSMD9 PSTPIP2 PTCH1 PTEN PTGDR2 PTGDS PTGES PTGIS PTGS2 PTH PTHLH PTK2B PTPN1 PTPN11 PTPN13 PTPN6 PTPRC PTRH2 PTX3 PWWP2A PXDN PYCARD RAB25 RAB40B RABEPK RABGEF1 RAC1 RACK1 RAF1 RAG1 RAP1A RAPGEF3 RARA RASAL1 RBMS3 RBP1 RBP4 RCAN1 REG3A RELN REN RENBP RESP18 RETN RGCC RGN RGS2 RHBDF2 RHOA RIPK1 RIPK3 RLN1 RLN2 RNASE3 RNF111 RNF19A RNF7 RNH1 ROBO1 ROCK1 ROCK2 ROS1 RPGRIP1L RPS6KA1 RPSA RTN1 RUNX1 RXFP1 RXRA S100A1 S100A12 S100A4 S100A6 S100A8 S100A9 S100B S1PR2 SATB1 SCAI SCD SCRG1 SCT SCTR SCYL1 SDC1 SDC2 SDC4 SDCCAG8 SECISBP2 SEMA6A SEMA7A SENP1 SENP2 SEPTIN4 SEPTIN6 SEPTIN9 SERPINA1 SERPINA6 SERPINA7 SERPINB3 SERPINB6 SERPINE1 SERPINF1 SERPING1 SERPINH1 SESN2 SESN3 SETD2 SETD7 SFRP1 SFRP5 SGMS1 SH2D1A SH3BP4 SH3BP5 SHBG SIRT1 SIRT2 SIRT3 SIRT6 SKIC2 SKIC3 SKIL SKP2 SLC10A1 SLC13A4 SLC17A2 SLC17A5 SLC22A1 SLC22A3 SLC22A8 SLC25A10 SLC25A13 SLC25A5 SLC26A3 SLC27A2 SLC2A1 SLC2A4 SLC30A10 SLC33A1 SLC4A1 SLC52A1 SLC52A2 SLC5A2 SLC7A7 SLCO6A1 SLIT2 SLPI SMAD1 SMAD2 SMAD3 SMAD4 SMAD7 SMAD9 SMARCA1 SMARCA4 SMG1 SMN1 SMN2 SMO SMOC2 SMPD1 SMUG1 SMURF1 SMURF2 SNAI1 SOAT1 SOCS1 SOCS3 SOCS7 SOD2 SORBS1 SORT1 SOX9 SPARC SPHK1 SPHK2 SPIB SPINT1 SPINT2 SPP1 SPRR2A SPRY2 SPTBN1 SQSTM1 SREBF1 SREBF2 SRF SRR SRY SST ST14 STAM STARD13 STAT1 STAT3 STAT4 STAT5A STAT5B STAT6 STIM1 STING1 STK11 STMN1 STMN2 STX2 STXBP5L SUCNR1 SUFU SUGP1 SULT2A1 SUN2 SVIP SYK SYNM SYVN1 TAB1 TAC1 TACR1 TAF1 TAGLN2 TALDO1 TAT TBK1 TBX1 TCF21 TCF3 TCF4 TDO2 TERF2IP TET2 TF TFAM TFPI TFR2 TFRC TGFA TGFB1 TGFB2 TGFB3 TGFBI TGFBR1 TGFBR2 TGM2 THBS1 THBS2 THG1L THY1 TICAM1 TICAM2 TIMD4 TIMP1 TIMP2 TIMP3 TIPE2 TLR2 TLR3 TLR4 TLR7 TLR8 TLR9 TLX2 TM6SF2 TM7SF2 TMED7 TMED7-TICAM2 TMEFF2 TMEM45A TMEM67 TMSB4X TNC TNF TNFAIP3 TNFRSF10B TNFRSF12A TNFRSF1B TNFRSF6B TNFSF10 TNFSF12 TNFSF12-TNFSF13 TNFSF15 TNFSF9 TNPO3 TP53 TP53BP2 TP63 TPH1 TPH2 TPPP3 TRAM1 TRAP1 TREM1 TRIB3 TRIM22 TRIM32 TRIM5 TRIM69 TRPC1 TRPC3 TRPC6 TRPM2 TRPM7 TRPV4 TSC1 TSG101 TSPYL2 TTC8 TTR TUG1 TWIST1 TWIST2 TXNIP TXNRD3 UBE2I UBE2V1 UCP2 UGT1A1 UGT1A7 UMOD UNC93B1 USP39 USP4 UTRN UTS2 UTS2R VCAM1 VDR VEGFA VEGFD VIM VIPR1 VPS51 VSX1 VTN VWF WAS WDPCP WDR26 WDR35 WNT1 WNT10A WNT2 WNT2B WNT4 WNT5A WNT9A WWP2 WWTR1 XBP1 XCR1 XDH XPR1 YAP1 YBX1 YWHAZ YY1 ZBTB7A ZEB1 ZEB2 ZFP36 ZGLP1 ZNF267 ZNRD2

Column: Table1.XLSX-Sheet1-Unnamed_2
Caption: Click here for additional data file
Genes (271): ABCB1 ABCG2 ACHE ACP1 ADAM17 ADCY1 ADORA1 ADORA2A ADORA3 ADRA1A ADRA1B ADRA1D ADRA2A ADRA2B ADRA2C AKR1B1 AKR1B10 AKT2 AKT3 ALDH2 APP AR ATP12A ATP1A1 ATP2A1 ATP6AP1 AURKA AVPR1A BACE1 BACE2 BCL2 BCL2A1 BCL2L1 CA1 CA12 CA13 CA14 CA2 CA3 CA4 CA5A CA5B CA6 CA7 CA9 CAPN1 CCKBR CCNT1 CCR1 CCR3 CCR6 CDC25A CDC25B CDC25C CDC42BPA CDK1 CDK2 CDK4 CES2 CFD CHEK1 CHEK2 CHRM3 CHRM4 CHRM5 CPT1A CTRC CTSB CTSK CTSL CTSS CXCR1 CXCR2 CYP17A1 CYP19A1 CYP2D6 DPP4 DRD1 DRD2 DRD3 DUSP3 EDNRA EDNRB EGFR EIF4A1 EPAS1 EPHB4 F10 F2 F2RL1 F9 FDFT1 FGF1 FGF2 FKBP1A FNTA GABRA5 GBA1 GCGR GHSR GLI1 GLRA1 GLRA2 GLS GNRHR GPR119 GRB2 GRK2 GRM2 GSK3B GSTM1 HLA-A HMGCR HPSE HRH1 HSD11B1 HSD11B2 HSP90AA1 HTR1B HTR2A HTR2B HTR2C HTR6 IARS1 IGF1R IKBKB IKBKE IL1B IL2 IMPDH1 IMPDH2 ITGAL ITK JAK2 JUN KCNA3 KDR KLK3 LGALS7 LGALS9 LIMK2 LTB4R MAP2 MAP2K1 MAPK1 MAPK10 MAPK11 MAPK14 MAPK8 MAPK9 MAPKAPK2 MCL1 MDM2 METAP2 MKNK2 MLNR MMP1 MMP12 MMP13 MMP2 MMP3 MMP8 MMP9 MTOR NOS2 NPC1L1 NR3C1 NR3C2 NTRK1 OPRD1 OPRK1 OPRM1 OXTR P2RX3 P2RX7 PCSK7 PDCD4 PDE10A PDE1B PDE4B PDE4D PDE5A PDE9A PDGFRB PDK1 PDPK1 PFKFB3 PGGT1B PGR PIK3C3 PIK3CA PIK3CB PIK3CD PIK3CG PIM1 PLA2G1B PLA2G2A PLA2G4A PLA2G4C PLK1 PLK3 POLA1 POLB PPM1A PPM1B PPP1CC PPP2CA PPP2R5A PRF1 PRKCA PRKCB PRKCD PRKCE PRKCG PRKCH PRKCQ PSEN2 PSMB9 PTAFR PTGER2 PTGER4 PTGFR PTGIR PTGS2 PTPA PTPN1 PTPN11 PYGL RAP1A RASGRP1 RASGRP3 REN ROCK2 RORC ROS1 RPS6KA5 S1PR1 S1PR2 S1PR3 SERPINA6 SIRT2 SLC16A1 SLC2A1 SLC37A4 SLC5A1 SLC5A2 SLC6A2 SLC6A3 SLC6A4 SQLE SRC STAT3 SYK TACR1 TACR2 TBK1 TBXA2R TBXAS1 TERT TK2 TLR9 TNF TRPV1 TRPV4 TTL TYMS TYRO3 UPP1 VAV1 VDR VEGFA
